Gene lists read by software from the paper's tables and supplementary files (Rummagene). Names were converted to human gene symbols, whatever the organism studied; row order is not kept.

Genes (67): A2ML1, ADH7, ALDOB, ANPEP, ANXA8, ANXA8L1, CA12, CALML3, CCL25, CDHR5, CLCA2, CLDN15, CPS1, CRABP2, CSTA, DAPL1, DMBT1, DSC3, DSG3, EMP1, FABP1, FABP2, GBP6, GPR15LG, KRT13, KRT14, KRT15, KRT4, KRT5, KRT6A, KRT6B, KRT6C, LGALS4, LGALS7, LGALS7B, LY6D, LYPD3, MAL, MME, MTTP, OLFM4, PCK1, PHGR1, PKP1, PPL, PTN, RBP2, REG1A, REG3A, RHCG, S100A2, S100A8, S100A9, SBSN, SERPINB13, SERPINB3, SERPINB4, SI, SLC5A1, SPINK5, SPRR1A, SPRR1B, SPRR2A, SPRR3, THSD4, TRIM29, UGT2B17
Column: pnas.2113061118.sd08.xlsx-Sheet1-Dataset_S8_Gene_names_for_heatmap_Fig_4C

Genes (20): ADA, ALPI, APOA1, APOA4, APOB, APOC3, CDHR2, CYP1A1, CYP3A4, FOLH1, KRT20, LCT, MYO15B, PCK2, SLC26A3, SLC4A7, SLC6A19, SPINK1, TM4SF4, TMPRSS15
Column: pnas.2113061118.sd08.xlsx-Sheet1-Unnamed_2

Genes (49): ADH1C, AGR2, ANKRD36C, ANXA10, ATP4B, BCAS1, CA9, CAPN8, CHGA, CKB, CLDN18, CLU, COL27A1, CRIP1, CTSE, DGKD, FOXQ1, GALNT6, GAST, GHRL, GKN1, GKN2, GLUL, GOLM1, IFI27, KLF2, LIPF, LYZ, MLPH, MUC5AC, MUC6, MUCL3, NR2F2, PGA3, PGA4, PGC, PSCA, RAB27A, RNASE1, S100P, SST, SULT1C2, SYTL2, TESC, TFF1, TFF2, TSPAN1, VSIG1, VSIG2
Column: pnas.2113061118.sd08.xlsx-Sheet1-Unnamed_4

Genes (55): ATF7IP2, BACE2, BPIFB1, BST2, CDKN2A, CEACAM5, CEACAM6, CFB, CLDN3, CXCL1, CXCL2, CXCL3, DUOX2, ELAPOR1, FCGBP, GABRP, GCNT3, GDF15, GPRC5A, HLA-DPA1, HLA-DPB1, HLA-DRB1, HLA-DRB5, IFI6, IFITM2, KRT7, LAMC2, LCN2, LEFTY1, LTF, LY6E, MISP, MSLN, MUC13, MUC5B, NEDD9, PDZK1IP1, PKDCC, PLAAT3, PLPP2, PROM1, PRSS3, REG4, S100A4, SERPINA1, SEZ6L2, SLC40A1, TFF3, TIMP1, TM4SF1, TMC5, TMEM176B, UGT2B15, WFDC2, XAF1
Column: pnas.2113061118.sd08.xlsx-Sheet1-Unnamed_6

Paper: PMC8617519
